Gene lists read by software from the paper's tables and supplementary files (Rummagene). Names were converted to human gene symbols, whatever the organism studied; row order is not kept.

Genes (6): CNR1, CNR2, FAAH, GPR55, MGLL, NAPEPLD
Column: v1.xml-Table_1-Gene

Paper: PMC3297719
